Paper: PMC5511132
Gene lists read by software from the paper's tables and supplementary files (Rummagene). Names were converted to human gene symbols, whatever the organism studied; row order is not kept.

Column: 41598_2017_Article_5325.nxml--Gene
Caption: from the literature, where NEK1 has been functionally mainly associated to the Homology repair pathway**2**  Human NEK1-Interacting Proteins related to DNA damage responseBase excision repairSTAT1MRE11UBR1KI13ANucleotide Excision RepairCKAP4Fanconi AnemiaFANCARPA1Mismatch RepairPM2P1MSH6Double Strand Break RepairNUP153DMDFLNAVHL53BP1CDC73HORM1NSE2BTBD2XRCC5BAZ1AATRXRIF1TLK1PDS5BDNA RepairCRYZL1C21ORF2KAT7ODB2VDACPRS7SMBP2KC1EPSB3CPT1APPP2R5CATRATRIPCTNNAL1
Genes (26): NUP153 ATRX PDS5B ATRIP DMD RIF1 UBR1 ATR CTNNAL1 CRYZL1 BTBD2 STAT1 PPP2R5C RPA1 MSH6 TLK1 KAT7 MRE11 CDC73 XRCC5 FANCA CKAP4 BAZ1A FLNA CPT1A VHL

Column: 41598_2017_5325_MOESM1_ESM.xlsx-Table_S5-Unnamed_1
Caption: comparing cells treated with cisplatin and untreated cells (Supplementary Figure S3 and Supplementary Tables **S1**)  supplementary tables S1–S6
Genes (370): VCP IQGAP2 PRKN HTT TNFRSF1B SKIL PSMA8 EED PSMB6 FYN SRSF7 MAP1LC3A EIF3E SF1 HDAC11 NCK1 SUMO3 ATG5 CUL2 RAE1 CSNK2A1 CCDC88A IQCB1 MAP3K5 RAB5A RBM28 PSMB5 MEA1 TFAP4 COP1 CDK1 NXN HSP90AA1 NOLC1 VCAM1 MYCBP2 POMP ZNF624 PSMC1 HNRNPA1 VPS26A DKC1 UPF2 PSMA3 YBX1 SNW1 GNPTAB CDC5L RB1CC1 PSEN1 TARDBP SLX4 FAF1 CDC37 CALCOCO2 PSMD7 GAR1 SAE1 MYH9 SCAF8 PSME1 MYB HNRNPM HSBP1 MYBPC2 POLR3A NDRG1 GABARAP NEK1 ZFP1 DYNC1H1 NUP153 LRRK2 PSME3 NFX1 IPO5 PUF60 SNU13 EWSR1 PSMB4 BMS1 HEATR1 NUDT21 HGS MAPK14 ALS2 TUBB2A FLNA CALM1 MTREX NECAP1 CUL5 SMAD3 UBAC1 POLR1E NUDC IKBKE PSMA5 SH3KBP1 SIRT7 SF3A1 COG3 TNRC6B DISC1 SPAG9 KRT74 NEDD4 ADRB2 MYC GRK5 POLR2E ASH2L EEA1 PKP2 RBM10 SNRPA1 GTF2B HNRNPK PHB2 CHM POLR1C SNX5 PSMC2 MYH14 RNPS1 YWHAH HLA-B CLN3 MDM2 MAP4 LMNA PLK1 CDC73 RPA1 ACTN1 EGFR SRSF11 SQSTM1 MAP1LC3B EPS15 PSMA6 RAB4A PNPT1 ARRB1 PSMD13 BAG3 PRKCA GTF2F1 CEP57 PAXIP1 CAST ITGB1 TSC2 PRPF19 TBC1D7 SRPK2 PSMD3 COPS5 EPB41 EEF1A1 AHCTF1 SREK1 CNOT8 MERTK PSMD4 NCAPD2 ALB RPA2 MAPT POLR1D PSMC3 CALD1 PSMD12 TRA2B UBD RANBP2 PSMC4 AMFR PARD3 ESR1 EXOSC4 DSP AKAP12 SERBP1 HNRNPF PAFAH1B1 USP11 MCC DDX20 SIRT1 DECR1 RAB11A CUL4B ACTA1 SRC NUP155 H3-3A C1QBP NFKBIB PRMT2 PSMB2 NUP205 TERF2 GSK3B RPA3 FN1 PLCG1 ITSN1 SUMO1 TP53BP1 PSMA4 TP53 PKM HDAC5 SUZ12 TERF1 PSMD14 LYZ ZCCHC8 G2E3 RNF2 IFT54 SNTA1 SLC1A5 UBXN1 SMAD2 ZBTB1 CPSF1 EXOSC2 HECW2 YWHAG IK SMARCA5 SPRTN VIRMA PSMB8 CORO1C CTNNB1 MYO5A TRAF2 PLOD1 GABARAPL1 YWHAZ TXNL1 MAP3K3 UCHL5 UGP2 ZYX SNRNP200 UBA2 GCC2 TRIM55 EZH2 STAU1 CAND1 PTK2B NSD2 NPLOC4 PRKAB1 IFIT3 DYRK2 WIPI2 CUL3 PSMD2 SUV39H1 VDAC1 PSMD6 RAN NFKB1 DHX9 APP ELAVL1 ULK2 BRCA1 PSME2 UBE2G1 APC POLR2H PSMB1 POT1 XPO5 GABARAPL2 KRT13 SP1 DMD DYNC1LI2 SRRM1 PSMD8 ILF2 CEBPA DYNC1LI1 GRB2 CABIN1 AP2M1 CAPN2 KIF3A BECN1 NEDD8 CAMKK2 DCP2 RANGAP1 YWHAE RABGEF1 EXOSC6 PSMB7 CRK XPO1 CNOT6L CNOT10 SF3A2 ATN1 RAD23A HMOX2 RAD21 E2F3 PSMC5 MEX3C HDAC4 PSMA7 PSMC6 CNOT6 CSTF2 RRBP1 PSMA2 CDC25A PSMD1 YWHAQ TAB2 TRAF6 PAN2 HDGF PSMB3 MAPK1 TRIM5 MAGED1 ENO3 AGO2 TTN SAFB ENO1 AGO3 UBE3A TPR BTAF1 PTGIR DBN1 HDAC2 DHX15 KIF5B POLR2A RAD23B PPP2R2A NXF1 EXOSC10 HSP90AB1 USP39 UBE2I ECT2 PSMD11 PSMA1 AMPH NRF1 U2AF2 CEP250 CDK2 RBM39 UBC ASAP2 ALYREF POLR1A

Column: 41598_2017_5325_MOESM1_ESM.xlsx-Table_S6-Unnamed_1
Caption: comparing cells treated with cisplatin and untreated cells (Supplementary Figure S3 and Supplementary Tables **S1**)  supplementary tables S1–S6
Genes (355): PTGES3 NINL CPT1A TRAF2 CTNNB1 HNRNPU AGO3 ATXN1 PRKN BMS1 HDAC4 GRK5 MAGOH ESYT2 SMARCAD1 PIK3CA SLC25A4 APC STK3 E2F3 RBM39 BRCA1 SUMO4 HSPA4L FKBP15 PSEN1 ASAP2 ESR2 FUS YWHAZ ATP5F1B ATM SUZ12 AGO2 CAMKK2 AMBP EPS15 AHCTF1 CCNB1 ELAVL1 LMNA RFC1 STAT3 NPM1 SYVN1 CUL3 PCBP1 COPS5 GRB2 MAP1LC3A NEDD8 HDAC3 NEDD4 KRT8 XRCC5 NUP155 RDX MED24 EIF3L RPL18 SIRT2 NXF1 CUL7 UBD BTAF1 SERBP1 MCC MAP7 CDK2 KRT1 WDR5 PKM HSP90AA1 CLU CDC5L NUCLEOLIN RPL7A HIVEP1 SMARCA2 NUP205 GNB2 CD81 FANCC ABCC1 HDAC7 UBL4A CCND1 YTHDF2 IRAK1 MDM2 POLR2A FANCA HMGB2 UBE2D3 NECAP1 PLCG1 HNRNPAB HSPA1A ENO1 CUL4B USP7 RIPK3 HDAC2 MAP1LC3B FYN CEP250 PCBD1 EP300 PPP1CC STK24 NHERF1 SMAD4 RANBP2 ECT2 EPAS1 LIG4 AASDHPPT GABARAPL2 MPP1 NUTF2 HERC5 XPO1 MRE11 ELOB ATR BAG3 DYNC1LI1 VIM LYZ HSD17B12 RPS9 ALS2 VCAM1 CDKN1A NBN BTK SVIL DCTN1 MAP4 E2F6 HDAC11 RELA ULK2 PPP1CA IRF3 TP53BP1 COPS6 ERBB2 SUMO2 HSP90AB1 IKZF2 DYNC1LI2 YBX1 SMARCA4 PHB2 PLOD1 ISG15 CDC6 NME2 CAND1 HNRNPLL VHL MYH9 HTT RXRA MAPK14 TACC1 RPL15 HDAC1 ITGA4 CREB3L3 SNTA1 SNX2 IQCB1 ZNF165 YWHAQ PPP2R2B ZMYND8 RHOA MAGED1 BAG1 H3C1 PCNA PFAS ATRX PMS1 EED FBXO6 DISC1 MAP3K3 SNAPIN YWHAG EIF3G LDHB BRD4 MYH7 DNAJB6 ATG7 A2M RPS5 AP2M1 NFKBIB DRD3 EIF3A IARS1 LRRK2 IFIT3 MYB BARD1 UBR1 CUL2 MDC1 ITGB5 SGK1 PIK3R1 RPL10L DDHD2 FN1 CRK UBC ATN1 KARS1 CDK4 RPS25 WWOX RPS6KA1 MYC SRC TRAF6 POT1 SNW1 ARHGDIA SMC1A CUL1 DSP ZBTB1 PTK2B TPM1 DDX39B CDK1 YWHAB KIF18A GNPDA1 RPS13 DBN1 EGFR DMD AKAP12 CUL5 CRYZL1 DYNC1I2 SMAD3 DYNC1H1 SRPK1 UBAC1 LBR CSNK2A1 EZR CBX3 VCP TPR CBX8 APP HDGF CALM1 EIF3H ATXN3 WASHC2C H3C15 CTBP1 ATP6V1C1 SIRT7 PAXIP1 NOTCH1 LUC7L2 SH3KBP1 NRF1 PRKAB1 NOP56 RPA1 NXN ABL1 ERBIN RB1 BAZ1A RASSF1 SCAF8 HES1 NUP153 BLM STAT1 COPB1 RPS28 MERTK CLN3 RPS20 TARDBP PTBP3 STAU1 NEK1 AP3D1 TTN IFT54 ATF6 TNFRSF1B NFX1 USP19 CAPZA1 EWSR1 PRUNE2 CAPZA2 ALB RNF125 EIF3B MSH2 TUBGCP3 SUMO1 CDC42 ST13 SOX2 RPL19 DOT1L CCNA1 SLX4 MAST2 KRT74 AARSD1 CSNK1E EZH2 VDR EIF3K IKBKG NCOA7 COPG2 MSH6 CDK11B MRPS9 ARRB2 GSK3B RAD50 IKBKE SMN1 TRAF3 ADRB2 JUN IQGAP2 SUMO3 JUP PRKCE KAT7 KAT2A KMT2A SMAD2 FLNA MRPS18B
